Source: Rummagene, which extracts columns of genes from supplementary tables. Genes are given as human symbols even where the study used another organism, and not in the table's order.

Genes (89): NOS2, STEAP1, NEURL3, ABCD2, ADAMTS16, STEAP4, ADAMTSL2, CD274, S100A1, SEMA3B, BGN, CXCL11, PARP14, COLQ, CPXM1, LZTS1, OTOGL, WARS1, GFRA2, SAMD9, NTRK2, PODNL1, PSMB9, CCR1, MSMB, NES, NOX1, STAT1, CCN2, APLN, CMKLR2, SLC11A1, RHPN1, VNN2, IRF1, LRP3, SERPINB2, PER3, CA11, GLB1L2, CALD1, ACOD1, ISG20, HIPK1, RBP1, PDK4, CD1E, EBF2, BATF2, IGFBP6, MLXIPL, ISLR, IL13RA2, HMX2, PLIN4, CALML6, ADAMTS19, CSF3R, GBP2, CLSTN3, INSC, CHI3L2, ATP12A, DBP, FOXQ1, ANO1, ANXA2, CA3, PI16, LRRN2, TNIK, GZMA, TRH, ASS1, BCAM, IRX3, SLC5A9, SERPINB10, SLC25A47, TAT, PTPRU, C9, TSPAN4, CAPN13, IRF3, GRIP2, PRDM6, ADGRE1, BST1
Column: Table2.XLSX-Gene_Descriptions-External_Name; Table1.XLSX-DEG_FC2_qval_0_1_d1-ext_gene
Caption: Click here for additional data file

Genes (43): ANKRD40CL, SLC9A2, GLIS1, TUBAL3, ACTA2, TMEM61, ITIH4, CHRDL2, GMFG, P2RY4, PGAM2, ENPEP, ENTPD5, CTSW, TMEM86A, AMN, TMEM253, SAAL1, APOA4, TRPV5, TIPE2, NR4A3, TPMT, NR1H4, RBPMS2, TNFRSF12A, ENO3, JCHAIN, TM7SF2, MTTP, ACTA1, KCTD17, FADS1, BTNL9, HDC, TRPV3, USP2, PAPSS2, ENPP2, OTOP2, ITGA5, ANKRD37, FAP
Column: Table1.XLSX-DEG_FC2_qval_0_1_d4-ext_gene
Caption: Click here for additional data file

Paper: PMC9638111
